Gene lists read by software from the paper's tables and supplementary files (Rummagene). Names were converted to human gene symbols, whatever the organism studied; row order is not kept.

Genes (109): AHR, AR, ARID5B, ARNT, ATF1, ATF3, ATF4, BACH2, CDC5L, CDX2, CEBPA, CEBPD, CEBPG, CREB1, CUX1, DDIT3, E2F1, E2F2, E2F3, E2F4, E2F5, ELK1, ESR1, ETS1, ETS2, FOXA1, FOXD3, FOXJ2, FOXL1, FOXN1, FOXO4, GATA1, GATA2, GATA3, GATA4, GCM1, GTF2A1, GTF2A2, GTF2B, GTF2I, HAND1, HLF, HNF1A, HNF4A, IKZF1, IRF1, IRF7, LMO2, MAX, MAZ, MECOM, MEF2A, MIER1, MTF1, MYCN, MYOD1, NFE2, NFE2L1, NFIA, NFIC, NFKB1, NFYA, NFYB, NFYC, NKX2-2, NKX3-1, NKX6-1, NR2F1, NR2F2, NR3C1, PATZ1, PAX3, PAX6, PDX1, PITX2, POU1F1, POU2F1, POU6F1, PPARG, PRRX2, REL, RELA, RFX1, RORA, RUNX1, SMAD3, SMAD4, SOX5, SOX9, SRF, STAT1, STAT2, STAT3, STAT4, STAT5A, STAT5B, STAT6, TBP, TCF12, TCF3, TEF, TFAP4, TTF1, USF1, VSX2, XBP1, YY1, ZBTB6, ZEB1
Column: 1471-2164-7-235-S3.xls-S3_-_Promoter_cis-SNPs_in_CEGs-TF_SYMBOL
Caption: degenerate, predictions using PWMs are known to contain a large percentage of false positives [28,**3**]  Additional file 3Comprehensive set of promoter cis-SNPs in CEGs. All cis-SNPs in the promoter (upto 5 Kb upstream gene) of the CEGs, along with their location in conserved mouse-human regions (indicated by 'M-H CONS' in the CONSERVATION column), the predicted transcription factor binding sites perturbed by the SNP, and correlation of the gene to the transcription factors (if p < 0.01) (in cases where there is a transcription factor binding site present that is perturbed by a cis-SNP) are given. All Celera SNPs [20] are now also available through latest release of the public mouse dbSNP database [21]. The public dbSNP identifiers corresponding to the Celera SNPs are therefore provided for reference  Click here for file

Genes (127): AHR, AR, ARID5B, ARNT, ATF1, ATF3, ATF4, BACH2, CDC5L, CDX2, CEBPA, CEBPD, CEBPG, CREB1, CUX1, DDIT3, E2F1, E2F2, E2F3, E2F4, E2F5, ELF2, ELK1, ESR1, ETS1, ETS2, ETV7, FOXA1, FOXC1, FOXD3, FOXF2, FOXI1, FOXJ2, FOXL1, FOXN1, FOXO4, GATA1, GATA2, GATA3, GATA4, GCM1, GTF2A1, GTF2A2, GTF2B, GTF2I, HAND1, HLF, HMX3, HNF1A, HNF4A, HOXA5, IKZF1, IRF1, IRF7, IRF8, LHX3, LMO2, MAX, MAZ, MECOM, MEF2A, MEIS1, MIER1, MTF1, MYCN, MYOD1, NFE2, NFE2L1, NFIA, NFIC, NFIL3, NFKB1, NFYA, NFYB, NFYC, NKX2-2, NKX3-1, NKX6-1, NR1H4, NR2F1, NR2F2, NR3C1, ONECUT1, PATZ1, PAX3, PAX5, PAX6, PDX1, PITX2, POU1F1, POU2F1, POU6F1, PPARA, PPARG, PRRX2, REL, RELA, RFX1, RORA, RUNX1, RXRA, SMAD3, SMAD4, SOX5, SOX9, SREBF1, SRF, STAT1, STAT2, STAT3, STAT4, STAT5A, STAT5B, STAT6, TBP, TCF12, TCF3, TCF4, TEF, TFAP4, TTF1, USF1, VSX2, XBP1, YY1, ZBTB6, ZEB1
Column: 1471-2164-7-235-S4.xls-S4_NCR_cis-SNPs_in_CEGs-TF_SYMBOL
Caption: degenerate, predictions using PWMs are known to contain a large percentage of false positives [28,36,**4**]  Additional file 4Comprehensive set of cis-SNPs in non-coding regions of CEGs. All SNPs in the non-coding region (introns and 5 Kb downstream) of the CEGs, along with their location in conserved mouse-human regions (indicated by 'M-H CONS' in the CONSERVATION column), the predicted transcription factor binding sites perturbed by the SNP, and correlation of the gene to the transcription factors (if p < 0.01) (in cases where there is a transcription factor binding site present that is perturbed by a cis-SNP) are given. dbSNP identifiers corresponding to the Celera SNPs are provided  Click here for file

Paper: PMC1618400
